Paper: PMC6050429
Gene lists read by software from the paper's tables and supplementary files (Rummagene). Names were converted to human gene symbols, whatever the organism studied; row order is not kept.

Column: Data_Sheet_6.XLSX-Sheet1-gene_name
Caption: **S6**  List of up-regulated isoforms  Click here for additional data file
Genes (1194): AAK1 AARS1 ABCF3 ABITRAM ABRAXAS2 ABTB2 ACBD3 ACO2 ACTR5 ADAMTS17 ADIPOR1 ADM2 ADNP2 ADO ADRM1 AEN AGFG1 AGR2 AHSA1 AKAP17A AKAP8L AKIRIN1 AKIRIN2 AKNA ALAS1 ALG2 ALYREF AMOTL2 ANKHD1 ANKRD40 ANXA5 AP3S2 APBA3 ARC ARF1 ARF4 ARFGAP1 ARFGAP2 ARFGAP3 ARHGEF2 ARHGEF5 ARK2N ARL1 ARL4C ARL8A ARMCX3 ARPC5L ARRDC3 ARRDC4 ASB6 ASNS ASNSD1 ASPSCR1 ATAD3A ATF4 ATG101 ATG13 ATG14 ATG16L1 ATG4D ATP13A1 ATP6V0C ATP6V0D1 ATP6V1B2 ATP6V1E1 AUP1 AURKAIP1 AZIN1 B4GALT3 B4GALT5 B4GALT7 BACH1 BAG3 BAG4 BAK1 BAZ1B BBC3 BBLN BBS5 BCAP31 BCAS2 BCL10 BCR BET1 BET1L BHLHE40 BLVRB BNIP1 BOD1 BOP1 BORCS6 BPNT2 BRAP BRD2 BRF2 BRIX1 BRMS1 BRPF1 BRWD1 BSG BSN BTG2 BUD13 C11orf24 C11orf58 C11orf68 C1orf122 C1orf35 C1orf52 C2orf42 C2orf69 C6orf120 C6orf62 C8orf33 CACTIN CALR CAMSAP1 CARS1 CBX4 CC2D1B CCDC117 CCDC124 CCDC137 CCDC167 CCDC174 CCDC186 CCDC86 CCDC9 CCNL1 CCNO CCNT1 CCNT2 CCSAP CCSER2 CCT4 CCT6A CD2BP2 CD63 CDC34 CDC37 CDC42EP1 CDC6 CDK16 CDK2AP2 CDK7 CDK9 CDKL5 CDKN1A CDKN2AIP CDS1 CDV3 CEBPA CEBPB CEBPD CEBPG CEP120 CERS2 CETN2 CFAP20 CHAC1 CHCHD10 CHCHD2 CHCHD5 CHD1 CHMP1B CHMP4B CHORDC1 CHP1 CHPF CHPF2 CHUK CKAP4 CKS1B CLASRP CLBA1 CLDN1 CLIC1 CLIC4 CLINT1 CLK1 CLPTM1L CLTA CLTB CLU CLUH CMAS CMTM6 CMTR2 CNBP CNKSR3 CNOT3 COASY COG3 COL1A1 COPB1 COPE COPG1 COPS3 COPS4 COQ10B COTL1 COX5B COX7A2L CPEB4 CPSF7 CRB3 CREBZF CRELD2 CRK CRTC2 CRY1 CRY2 CSGALNACT2 CSNK1D CSRNP2 CSTB CSTF2T CTNNAL1 CTR9 CTU1 CYC1 CYCS CYP51A1 CYSTM1 CYTH3 DAD1 DAP DCAF12 DCAF15 DCXR DDIT3 DDIT4 DDOST DDX20 DDX39A DDX49 DDX59 DEDD2 DEF8 DENND4B DGCR6L DHCR7 DHRS2 DHX29 DNAJA1 DNAJA3 DNAJA4 DNAJB1 DNAJB11 DNAJB2 DNAJB4 DNAJB9 DNAJC1 DNAJC10 DNAJC25 DNAJC3 DOHH DOLPP1 DPF2 DPH2 DPH7 DRAP1 DSTN DUSP11 DVL3 DYNC1LI1 DYRK1A DYRK2 E2F4 E4F1 EAF1 EBNA1BP2 EDC4 EDF1 EFNA1 EIF1 EIF1B EIF2AK3 EIF2S2 EIF3I EIF4EBP1 EIF4G2 EIF5 EIF5A ENOPH1 EP300 EPAS1 EPB41L4B EPHA2 ERN1 ERP44 ESCO1 ESRP1 ESS2 ETV3 ETV5 EVI5L EXOC8 EXOSC1 EXOSC4 EXTL3 FAM222A FAM241B FAM3C FAM43A FAM50A FAM50B FAM53C FANCF FASTKD4 FBRS FBXL18 FBXO30 FBXO33 FBXO45 FBXW4 FDFT1 FDPS FDXR FEM1A FEM1B FEM1C FICD FKBP4 FLII FLOT1 FNDC3B FOXC1 FOXD1 FOXJ2 FOXN2 FPGS FRAT2 FTH1 FUT1 FYTTD1 FZD5 FZD8 FZD9 G6PD GAB2 GADD45A GADD45B GADD45G GAL GCC1 GCLC GCLM GDF15 GFER GFPT1 GFUS GLRX5 GMPPA GNA13 GNB2 GNL2 GOLGA5 GOLGB1 GOLPH3L GOLT1B GORASP2 GOT1 GPATCH2 GPBP1 GPCPD1 GPKOW GPN3 GPR108 GPS1 GPT2 GPX4 GRPEL2 GTF2F1 GTF3C3 GTF3C5 GTPBP6 GYG1 H1-0 H1-10 H1-2 H1-4 H2AC25 H2AC6 H2AC8 H2AJ H2BC21 H3-3B H3C10 H4C5 HABP4 HAX1 HBEGF HBP1 HCCS HDIP1 HECA HECTD1 HERPUD2 HES4 HGS HID1 HIF1A HINFP HIVEP2 HM13 HMGCR HMGN1 HMGXB3 HMOX1 HNRNPA0 HNRNPA2B1 HNRNPC HOOK1 HSD17B7 HSF2 HSP90AA1 HSP90AB1 HSP90B1 HSPA13 HSPA4 HSPA4L HSPA5 HSPA6 HSPA8 HSPA9 HSPB1 HSPBP1 HSPD1 HSPH1 HYOU1 ID3 IDE IDH1 IER5 IER5L IFIH1 IFIT2 IFNGR1 IGHMBP2 IL6R IL6ST ILF2 ILRUN INAFM1 INSIG1 INTS15 IRAK1 IRF2BP1 IRF6 IRGQ IRS2 ISCU ISG15 ISG20L2 ISOC2 ITPKC JADE1 JAK1 JMJD6 JUN JUND KATNB1 KBTBD2 KBTBD6 KCMF1 KCTD5 KDM6B KHDRBS3 KIAA1191 KIF5B KLC2 KLF10 KLHL11 KLHL21 KLHL25 KLHL42 KLHL7 KLHL9 KPNA4 KTI12 LARP6 LATS1 LATS2 LEMD2 LENG8 LGMN LIMK1 LIN52 LMAN1 LNX2 LONRF1 LRIF1 LRRC47 LRRC59 LRRC8A LSM10 LSM4 LSR LURAP1L LYSMD3 LZTFL1 MAD2L1BP MAD2L2 MAF1 MAFB MAFF MAFG MAFK MAGEH1 MAN2A1 MANF MAP1B MAP1LC3B MAP1LC3B2 MAP1S MAP2 MAP2K3 MAP3K9 MAP4K4 MAPKAPK2 MAPRE1 MARCHF5 MARCHF8 MARCKS MARK3 MARS2 MAT2B MB21D2 MBD1 MCPH1 MCRIP1 ME1 MED10 MED20 MED22 MED27 MED8 METTL22 METTL2A MEX3C MFHAS1 MFN2 MGAT1 MGLL MID1IP1 MIDN MIEF1 MIIP MIS12 MIS18A MLEC MMADHC MOCOS MORC4 MPHOSPH10 MPV17L2 MPZL3 MRFAP1 MRPL15 MRPL18 MRPL3 MRPL38 MRPL41 MRPL49 MRPL54 MRPL58 MRPL9 MRPS10 MRPS15 MRPS26 MRPS30 MSANTD4 MSI1 MSMO1 MT2A MTA2 MTDH MTFR1 MTMR6 MTOR MTPN MUL1 MVD MXD1 MYC MYDGF MYL12A MYL12B MYO10 NAA15 NAA20 NAA30 NANS NCAPH2 NCBP2AS2 NCK1 NCKAP1 NDFIP1 NDUFA12 NDUFA6 NDUFS5 NDUFS8 NEK7 NELFA NET1 NEU1 NFE2L1 NFIL3 NFKB2 NFKBIA NFKBIB NFKBIE NFX1 NFYA NGDN NGRN NIBAN1 NKAP NME2 NOAZFP NOC3L NOC4L NOCT NOL6 NOL7 NOM1 NOP10 NQO1 NR1D1 NR1H2 NRBF2 NRBP1 NRDC NSMCE3 NSMF NSUN2 NTMT1 NUAK2 NUDC NUDT19 NUDT4 NUP58 NXF1 NXT1 OCLN ODC1 ORAI1 OS9 OSBP OSBPL1A OSER1 OSGIN1 OSGIN2 OSTC OTUD1 OTUD3 OTUD7B P4HB PAK1IP1 PALLD PANX2 PARP2 PATL1 PCBP1 PCK2 PCSK1N PDCL PDE12 PDHX PDIA3 PDIA4 PDIA5 PDLIM2 PDP2 PDRG1 PEA15 PELO PER1 PEX39 PFDN2 PFDN4 PFKFB2 PGAM5 PGD PGM3 PHF5A PHGDH PHLDA2 PIK3R4 PIM1 PIP4K2C PJA2 PLAUR PLEKHM2 PLK2 PLRG1 PMAIP1 PMM1 PNMA1 PNN PNO1 PNP PNPLA2 PNPLA8 POLDIP2 POLE3 POLR1F POLR2A POLR2C POLR2K POLR3A POLR3D POLRMT POP7 POR PPDPF PPIB PPIF PPIL4 PPM1B PPP1R12C PPP1R15A PPP1R2 PPP1R3D PPP2CA PPP2CB PPP2R5B PPP4R3A PPP6R1 PPTC7 PRAF2 PRDM4 PRDX5 PREB PRELID1 PRKAB1 PRKAB2 PRNP PROSER2 PRPF19 PRPF38B PRPF4 PRPS1 PSAT1 PSMA5 PSMA7 PSMB6 PSMC3 PSMC4 PSMD10 PSMD14 PSMD2 PSMD3 PSMD4 PSMD6 PSMD7 PSMD8 PTBP1 PTP4A1 PTPN23 PURB PVR PYCR1 PYCR2 QRICH1 R3HDM4 RAB11FIP1 RAB18 RAB21 RAB24 RAB32 RAB39B RAB3IL1 RAB5A RAB5C RAB9A RABAC1 RAF1 RALY RANBP6 RANBP9 RAP2B RAP2C RASIP1 RASSF1 RBBP5 RBCK1 RBM19 RBM28 RBM33 RBM42 RBSN RELA RELB RETSAT REXO1 REXO4 RFK RFX1 RGMB RGS16 RHBDD2 RHEB RHOB RHOD RHOT2 RHOV RING1 RIOK2 RIOK3 RIPK2 RIPK4 RIT1 RLIM RMDN3 RNASEH1 RND1 RND3 RNF11 RNF113A RNF114 RNF126 RNF14 RNF168 RNF181 RNF187 RNF31 RNF41 RNF7 RP9 RPF1 RPIA RPL22L1 RPL38 RPN1 RPS16 RPS19BP1 RPS6KB2 RRAGA RRAGC RRBP1 RRP12 RRP9 RRS1 RSL1D1 RSRC2 RTCB RTL6 RTL8A RTN4 RUSF1 S100A11 SACK1D SACK1G SAR1A SART1 SAT1 SBDS SBF1 SCAF1 SCAF8 SCAMP3 SCAND1 SCAND3 SCD SCFD1 SCYL1 SDE2 SDF2L1 SDHAF1 SEC23B SEC24D SEC61A1 SEC61B SEL1L SEL1L3 SELENOK SELENOM SELENOS SEPHS2 SERINC1 SERP1 SERPINH1 SERTAD1 SESN2 SF1 SF3A1 SF3B2 SF3B4 SF3B5 SFN SGTA SH3BGRL3 SH3BP5L SH3GL1 SHCBP1 SIRT1 SIRT6 SIX4 SLAIN2 SLC15A4 SLC1A4 SLC20A1 SLC25A33 SLC25A38 SLC25A6 SLC30A1 SLC30A7 SLC31A1 SLC35B1 SLC35F2 SLC35F6 SLC39A3 SLC39A7 SLC3A2 SLC45A4 SLC4A1AP SLC50A1 SLC52A2 SLC5A3 SLC6A9 SLC7A11 SLC9A1 SLK SLU7 SMARCB1 SMC4 SMG8 SMIM13 SMIM15 SMNDC1 SMPD2 SMTN SMYD5 SNAPC4 SND1 SNX11 SNX3 SNX5 SON SPATA2 SPCS3 SPINT2 SPR SPTY2D1 SQLE SRF SRFBP1 SRM SRP68 SRPRA SRPRB SRRT SRSF2 SRSF3 SRSF6 SRSF8 SRXN1 SSNA1 SSR3 ST6GALNAC4 STAM STARD4 STIP1 STK35 STK38L STK40 STRAP STRN3 STT3A STUB1 STX3 STX5 STXBP2 SUCO SUPV3L1 SURF1 SURF2 SURF4 SURF6 TACO1 TADA2B TAF10 TAF3 TAF5L TAF7 TAF9 TAP1 TAX1BP1 TBC1D10A TBC1D15 TBCC TBL2 TBX3 TDG TECPR1 TEF TEP1 TERF2IP TES TESK1 TEX10 TFE3 TGDS TGIF1 THAP1 THAP10 THEMIS2 TICAM1 TIGAR TIMM29 TIMM50 TIPRL TJAP1 TKT TLCD2 TLK2 TLNRD1 TMA7 TMED2 TMED3 TMED5 TMED7 TMED9 TMEM11 TMEM115 TMEM167B TMEM184C TMEM214 TMEM248 TMEM250 TMEM263 TMEM268 TMF1 TNFAIP3 TNFRSF12A TNIP2 TNKS2 TNPO1 TOGARAM1 TOP1MT TOPORS TOR3A TP53 TP53RK TPD52L2 TPMT TPRG1L TRAF2 TRAF3 TRAF4 TRAFD1 TRAM1 TRAPPC14 TRIB3 TRIM11 TRIM27 TRIM36 TRIM47 TRIP10 TRMT1 TRMT112 TSC22D1 TSC22D3 TSEN15 TSLIG3A TSPAN13 TSPYL1 TSPYL2 TUBB2A TUBG2 TUFM TUFT1 TVP23B TXNDC16 TXNRD1 UBALD1 UBALD2 UBB UBE2D2 UBE2H UBE2I UBE2J1 UBE2L3 UBE2M UBE2O UBIAD1 UBP1 UBQLN2 UBXN1 UBXN4 UFM1 UGDH ULBP2 UNC5B UPF1 UPP1 URB2 USO1 USP1 USP12 USP36 UTP15 UTP3 VARS1 VBP1 VCP VCPIP1 VDAC2 VEZF1 VGF VPS11 VPS18 VPS37D WARS1 WBP1 WBP11 WDR74 WFS1 XAB2 XBP1 XPO6 XPOT XPR1 YARS1 YBX3 YIPF5 YJU2 YJU2B YKT6 YRDC YTHDF2 YWHAG YWHAZ ZBTB10 ZBTB11 ZBTB17 ZBTB21 ZBTB39 ZBTB5 ZBTB6 ZC3H18 ZC3H7A ZC3HAV1 ZCCHC2 ZCCHC3 ZCCHC8 ZFAND1 ZFAND2A ZFAND3 ZFP36L1 ZFPL1 ZFR ZFTRAF1 ZIC5 ZMAT3 ZMYND19 ZNF14 ZNF202 ZNF212 ZNF213 ZNF274 ZNF281 ZNF282 ZNF3 ZNF317 ZNF333 ZNF354A ZNF398 ZNF408 ZNF436 ZNF473 ZNF503 ZNF526 ZNF574 ZNF579 ZNF593 ZNF598 ZNF622 ZNF628 ZNF696 ZNF697 ZNF768 ZNF77 ZNF778 ZNF791 ZNHIT2 ZNRF2 ZPR1 ZSWIM6 ZXDA ZXDB ZXDC

Column: Data_Sheet_2.XLSX-Sheet1-gene_name
Caption: Supplementary Table **S2**  Summary of RNA sequence analysis for up-regulated genes  Click here for additional data file
Genes (2054): AACS AAK1 AAMP AARS1 AASDHPPT ABCB8 ABCF1 ABCF2 ABCF3 ABHD10 ABHD17A ABHD3 ABHD4 ABI1 ABITRAM ABRAXAS2 ABTB2 ACADVL ACBD3 ACD ACHE ACO2 ACOT7 ACOT9 ACSS2 ACTR1A ACTR5 ADAM17 ADIPOR1 ADM2 ADNP2 ADO ADPRS ADRM1 AEN AFF4 AFG2B AFTPH AGA AGAP6 AGFG2 AGO3 AGR2 AHCTF1 AHSA1 AIDA AIFM1 AIFM2 AIRIM AKAP17A AKAP8L AKIRIN1 AKIRIN2 AKNA AKR1A1 ALAS1 ALG14 ALG2 ALG3 ALKBH1 ALKBH7 ALYREF AMBRA1 AMMECR1L AMN1 ANK2 ANKRA2 ANKRD13C ANKRD52 ANXA2 ANXA5 ANXA7 AP1AR AP1M1 AP3D1 AP5Z1 APOL2 ARC AREL1 ARF4 ARFGAP1 ARFIP2 ARHGAP26 ARHGAP29 ARHGAP39 ARHGAP44 ARHGAP5 ARHGDIA ARHGEF2 ARHGEF5 ARID3B ARIH2 ARK2N ARL1 ARL2BP ARL4C ARL8A ARMCX3 ARMCX6 ARPC5L ARRDC3 ARRDC4 ASB1 ASB6 ASNS ASPSCR1 ASS1 ATAD1 ATAD3A ATAD3B ATF3 ATF4 ATF6 ATG101 ATG12 ATG13 ATG2A ATG3 ATG4B ATG4D ATG5 ATP13A1 ATP2A2 ATP5ME ATP6AP1 ATP6V0B ATP6V0D1 ATP6V1B2 ATP6V1E1 ATP6V1F ATP6V1G1 ATXN2L AUP1 AURKAIP1 AZI2 AZIN1 B2M B4GALT3 B4GALT4 B4GALT5 B4GALT7 BAG3 BAG4 BAHD1 BAK1 BANF1 BBLN BCAP31 BCAS2 BCAT1 BCL10 BCL2L1 BET1 BET1L BEX2 BHLHE40 BIRC3 BLMH BLOC1S2 BLTP3B BLVRB BMAL1 BMS1 BNIP1 BOD1 BORCS6 BPNT2 BRAP BRD1 BRD4 BRF2 BRIX1 BRMS1 BRPF1 BRWD1 BSG BTAF1 BTBD1 BTBD10 BTG2 BTN2A1 BTN2A2 BUD13 BYSL C11orf24 C11orf58 C11orf68 C12orf43 C17orf67 C1D C1GALT1 C1orf122 C1orf198 C1orf35 C1orf52 C3orf38 C5orf22 C6orf120 C6orf47 C8orf33 CACTIN CACYBP CADPS CALR CALU CAMSAP1 CAMTA1 CANX CAPN15 CARS1 CASP3 CASP8 CBARP CBFB CBLB CBLL1 CBS CBX4 CC2D1A CCDC117 CCDC124 CCDC149 CCDC167 CCDC174 CCDC22 CCDC59 CCDC71L CCDC86 CCDC9 CCDC93 CCNJ CCNL1 CCNL2 CCNO CCNQ CCNT2 CCSAP CCSER2 CCT3 CCT4 CCT5 CCT6A CCT7 CD2BP2 CD83 CDC20 CDC34 CDC37L1 CDC42EP1 CDC5L CDC6 CDC73 CDIPT CDK11B CDK16 CDK17 CDK20 CDK2AP2 CDK7 CDK8 CDKN1A CDKN2AIP CDR2L CDS1 CDV3 CEBPA CEBPB CEBPD CEBPG CEP170B CETN2 CFAP20 CFAP36 CFL2 CGAS CGRRF1 CHAC1 CHCHD10 CHCHD2 CHCHD4 CHCHD7 CHIC2 CHMP1B CHMP2B CHMP4B CHORDC1 CHP1 CHPF CHTOP CIAO1 CIAO2B CIART CIB1 CISD2 CIZ1 CKAP4 CKS1B CLASRP CLBA1 CLCN3 CLCN7 CLDN1 CLIC4 CLINT1 CLK1 CLK3 CLPTM1 CLPTM1L CLTA CLTB CMSS1 CMTR2 CNBP CNEP1R1 CNKSR1 CNKSR3 CNNM2 CNNM4 CNOT3 CNST CNTN2 COBLL1 COG3 COMMD2 COMMD5 COPB2 COPG1 COPS3 COPS4 COPS6 COPS7A COPS8 COQ10B COQ4 COTL1 COX5B COX7A2L CPEB3 CPEB4 CPNE4 CPSF7 CRB3 CREB3 CREB3L2 CREB5 CREBRF CREBZF CRELD2 CREM CRK CRKL CRTC2 CRY1 CRY2 CSF1 CSGALNACT2 CSNK2A1 CSNK2A2 CSRNP2 CSTB CSTF2T CTBS CTDP1 CTSA CTU1 CUL2 CWC15 CWC22 CWC25 CXCL8 CXorf38 CYB561 CYC1 CYCS CYLD CYP20A1 CYP4F11 CYSTM1 DAB2 DAD1 DAP DAXX DBF4 DCAF12 DCAF15 DCAF17 DCLRE1C DCUN1D5 DCXR DDIT4 DDX20 DDX21 DDX27 DDX39A DDX3X DDX49 DDX51 DDX59 DEDD2 DENND1C DENND2C DENND5B DERL1 DERL2 DESI2 DGCR6L DGKE DGKQ DGUOK DHCR7 DHRS2 DHX16 DHX29 DHX34 DHX35 DHX36 DIS3 DLL4 DLST DMAP1 DNAJA1 DNAJA2 DNAJA3 DNAJA4 DNAJB1 DNAJB2 DNAJB5 DNAJB6 DNAJB9 DNAJC1 DNAJC2 DNAJC3 DNAJC8 DNMT3B DNTTIP1 DNTTIP2 DOHH DOLPP1 DPAGT1 DPF2 DPH2 DPH3 DPH7 DPP8 DPP9 DR1 DRAP1 DSTN DUS1L DUSP11 DUSP12 DUSP14 DUSP2 DUSP8 DVL3 DYNC1LI1 DYNLL2 DYNLT2 DYRK1A DYRK2 DYRK3 E2F4 E4F1 EAF1 EAPP EBAG9 ECI1 ECPAS EDA2R EDEM1 EDEM2 EDF1 EFL1 EFNA1 EFNB1 EHD1 EHD4 EID2B EIF1 EIF1AD EIF1B EIF2AK3 EIF2B2 EIF2B3 EIF2B4 EIF2S1 EIF2S2 EIF3F EIF3G EIF3I EIF3M EIF4A3 EIF4EBP1 EIF4H EIF5 EIF5A ELMO2 ELOA ELOC ELOF1 ELOVL7 ELP1 EMC2 EMC4 EMC6 EMC7 EMC8 EMC9 ENAH ENOPH1 ENTPD6 EOLA2 EPAS1 EPB41L4B EPRS1 ERAL1 ERCC2 ERI1 ERLEC1 ERN1 ERO1B ERP29 ERP44 ESCO1 ESF1 ESRP1 ESS2 ETF1 ETV3 ETV7 EVI5L EWSR1 EXOC8 EXOSC1 EXOSC6 EXOSC8 EXT1 EXTL3 EZH2 FAAP100 FABP5 FADD FADS3 FAM133B FAM156A FAM168B FAM177A1 FAM204A FAM219A FAM220A FAM241B FAM32A FAM3C FAM43A FAM50A FAM50B FAM53C FAM91A1 FANCF FAR1 FARSA FARSB FAS FASTKD2 FBXL14 FBXL15 FBXL18 FBXO22 FBXO30 FBXO32 FBXO42 FBXO45 FBXO7 FBXW5 FDFT1 FDPS FDXR FECH FEM1A FEM1B FEM1C FERRY3 FGFR1OP2 FHIP2A FICD FIGNL1 FKBP14 FKBP4 FLAD1 FLII FLOT1 FLVCR1 FLYWCH1 FLYWCH2 FN3KRP FNDC3A FNDC3B FOXC1 FOXD1 FOXJ2 FOXJ3 FOXK2 FOXN2 FOXO3 FOXP4 FRAT2 FRG1 FRS2 FSAF1 FTH1 FTSJ1 FTSJ3 FUBP3 FUT1 FXR1 FYRD1 FYTTD1 FZD5 FZD9 G3BP1 G6PD GAB2 GABARAPL1 GABPB1 GADD45A GADD45B GADD45G GAK GAL GATA6 GBF1 GCAT GCC1 GCH1 GCLM GDAP1 GDAP2 GDF15 GDI1 GET3 GFER GFPT1 GFUS GGNBP2 GHITM GLRX5 GMCL1 GMEB2 GMPPA GNA13 GNAS GNB2 GNL2 GNPAT GNPDA1 GOLGA4 GOLGA5 GOLGA7 GOLGB1 GOLPH3 GOLPH3L GOLT1B GORAB GORASP2 GOT1 GOT2 GPATCH2 GPBP1 GPCPD1 GPKOW GPN2 GPN3 GPR27 GPS1 GPT2 GPX4 GRK2 GRPEL2 GSS GTF2A2 GTF2E2 GTF2F1 GTF2H2 GTF2H2C GTF3C3 GTF3C5 GTPBP2 GTPBP6 GUK1 GYG1 GZF1 H1-0 H1-10 H1-2 H1-3 H1-4 H2AC25 H2AC6 H2AC8 H2AJ H2BC14 H2BC21 H2BC26 H2BC5 H3C10 H4C5 HABP4 HARBI1 HAT1 HAUS2 HAUS3 HAX1 HBEGF HBP1 HBS1L HCCS HCFC2 HDAC6 HDIP1 HDLBP HEBP2 HECA HECTD1 HERPUD1 HERPUD2 HES4 HGS HIC2 HID1 HINT2 HINT3 HIPK1 HIPK3 HLA-E HMBS HMGCR HMGCS1 HMGN1 HMOX1 HMOX2 HNRNPA0 HNRNPAB HNRNPC HNRNPDL HNRNPH1 HNRNPLL HOOK1 HOXC13 HPCAL1 HPS5 HRK HSD17B7 HSD17B8 HSF1 HSP90AA1 HSP90AB1 HSPA13 HSPA4 HSPA4L HSPA5 HSPA9 HSPB1 HSPD1 HSPH1 HTATSF1 HUS1 HYCC1 HYOU1 IARS1 IBTK IDE IDH1 IDI1 IER5 IER5L IFIH1 IFNGR1 IFT52 IL6 IL6R IL6ST IL7 ILF2 ILKAP IMPA1 INAFM1 INO80 INPP5E INSIG1 INTS15 IQCB1 IRF1 IRF2BP1 IRF2BP2 IRF5 IRF6 IRX2 ISCU ISG15 ISG20 ISOC2 ITPKC IWS1 JADE1 JAK1 JMY JTB JUN JUND KANSL2 KARS1 KAT5 KBTBD6 KBTBD8 KCMF1 KCNG1 KCTD5 KCTD9 KDF1 KDM6A KDM6B KHDC4 KHDRBS3 KIAA0513 KIAA1191 KIF3A KIF5B KLC2 KLF10 KLHL11 KLHL15 KLHL20 KLHL21 KLHL24 KLHL25 KLHL28 KLHL42 KLHL7 KLHL9 KMT5A KMT5B KPNA1 KPNA4 KPNA5 KRR1 KRT10 KRT81 LAMTOR2 LARP1B LARP6 LARS1 LATS2 LEMD3 LGALS3 LHFPL2 LIF LIG4 LIMK1 LIN52 LIN7C LMAN1 LMAN2 LMTK2 LMX1B LNX2 LOC102724594 LONP1 LPIN1 LRIF1 LRPAP1 LRRC1 LRRC47 LRRC49 LRRC59 LRRC8A LSG1 LSM10 LSM4 LSR LTAP1 LTN1 LUC7L LURAP1L LYSMD3 LZTFL1 MAD2L1BP MAD2L2 MAEA MAF1 MAFB MAFF MAFK MAGEH1 MAGT1 MANBAL MANF MAP1B MAP1LC3B MAP1LC3B2 MAP1S MAP2 MAP2K2 MAP2K3 MAP2K4 MAP3K2 MAP3K9 MAP4K4 MAP7D1 MAP9 MAPK6 MAPK9 MAPKAPK2 MAPRE1 MAPRE2 MARCHF2 MARCHF5 MARCHF7 MARCKS MARK3 MARS2 MARVELD2 MAT2B MAX MB21D2 MBD1 MCPH1 MCRIP1 MCRS1 MCU MCUR1 MDM4 ME1 ME2 MEAF6 MED10 MED15 MED18 MED19 MED22 MED27 MED29 MED30 MED8 MEF2D METTL18 METTL22 METTL2A MEX3B MEX3C MFN2 MGAT1 MIA3 MICB MID1IP1 MID2 MIDN MIER3 MIGA2 MIIP MIOS MIS12 MIS18A MISP MKNK2 MKRN1 MLEC MLH1 MMADHC MMP14 MMUT MNX1 MOCOS MORC4 MORF4L1 MORF4L2 MOSPD1 MOV10L1 MPC1 MPHOSPH10 MPV17L2 MPZL3 MRFAP1 MRM2 MRPL1 MRPL15 MRPL16 MRPL18 MRPL21 MRPL24 MRPL27 MRPL3 MRPL36 MRPL4 MRPL41 MRPL49 MRPL52 MRPL54 MRPL55 MRPL58 MRPS10 MRPS15 MRPS2 MRPS23 MRPS26 MRPS30 MRPS34 MRS2 MSI1 MSL2 MSMO1 MSTO1 MSX2 MT1F MT2A MTA2 MTCH1 MTDH MTERF1 MTERF3 MTF1 MTFR1 MTHFD1L MTHFD2 MTMR14 MTMR4 MTMR6 MTMR9 MTO1 MTOR MTRR MTUS2 MTX2 MTX3 MUL1 MVD MVK MYC MYCL MYDGF MYEF2 MYG1 MYL12B MYLIP MYNN MYO10 N4BP2 NAA16 NAA20 NAA30 NAA50 NADK2 NANS NAP1L2 NAPB NAXD NAXE NBPF12 NCAPH2 NCBP2AS2 NCLN NCOA4 NDEL1 NDFIP1 NDUFA12 NDUFA6 NDUFAF2 NDUFB7 NECAP2 NEIL2 NEK7 NELFCD NET1 NEU1 NFE2L1 NFIL3 NFKB1 NFKB2 NFKBIA NFKBIB NFKBIE NFXL1 NFYA NFYC NGFR NIBAN1 NIFK NIT1 NKAP NKD2 NKIRAS2 NMI NMT1 NOAZFP NOC4L NOCT NOL6 NOL7 NOL8 NOLC1 NOP10 NOP2 NOSIP NPLOC4 NQO1 NR1D1 NR1D2 NR2C1 NRBF2 NRBP1 NRXN2 NSD3 NSDHL NSMCE3 NSUN2 NSUN4 NT5C NTMT1 NUAK2 NUBP2 NUCB1 NUCB2 NUDC NUDT16L1 NUDT19 NUDT4 NUFIP2 NUP153 NUP35 NUP58 NUS1 NXF1 NXT1 OCLN ODC1 ODR4 OGFOD1 OPTN ORAI1 ORC5 OS9 OSBP OSBPL11 OSBPL6 OSBPL8 OSER1 OSGIN2 OST4 OSTC OSTM1 OTUD1 OTUD3 OTUD6B OTUD7B OXLD1 P3H1 P4HB PABPC1L PACC1 PAF1 PAIP1 PAIP2 PAK1IP1 PALLD PANK2 PATL1 PAWR PAXBP1 PCBP1 PCBP3 PCGF1 PCK2 PCNX1 PCNX3 PCSK1N PCYT2 PDCL PDE12 PDE2A PDE4DIP PDHX PDIA3 PDIA4 PDIA6 PDP2 PDRG1 PEA15 PEAR1 PEF1 PELP1 PEMT PEX13 PEX16 PEX39 PFDN1 PFDN2 PFDN4 PFKFB2 PGD PGM2 PGM3 PGP PGS1 PHAX PHF20L1 PHF5A PHGDH PHLDA2 PHTF1 PICALM PIGA PIGT PIK3R4 PIM1 PIN1 PIP4K2C PITHD1 PITPNM1 PLA2G4C PLAA PLAUR PLEKHM2 PLK2 PLPP5 PLRG1 PMAIP1 PMM1 PNMA1 PNN PNO1 PNP PNPLA2 POC5 POFUT2 POLDIP2 POLDIP3 POLE3 POLR1F POLR2E POLR2K POLR3D POP7 PPDPF PPIB PPIF PPIG PPIH PPIL4 PPM1A PPM1B PPM1D PPP1R15A PPP1R15B PPP1R18 PPP1R2 PPP1R35 PPP1R3D PPP1R8 PPP2CB PPP2R5A PPP2R5B PPP4C PPP4R3A PPRC1 PPTC7 PRDM4 PRDX5 PREB PRELID1 PRKAB1 PRKAB2 PRKAR2A PRKCZ PRMT3 PRNP PROSER1 PROSER2 PRPF19 PRPF38A PRPF38B PRPF39 PRPF4 PRPF6 PRPS1 PRR14 PRR15 PRRC1 PRSS22 PRSS8 PSAT1 PSMA4 PSMA5 PSMA7 PSMB1 PSMB2 PSMB4 PSMB6 PSMC3 PSMC4 PSMC5 PSMC6 PSMD1 PSMD10 PSMD11 PSMD12 PSMD13 PSMD14 PSMD2 PSMD3 PSMD4 PSMD6 PSMD7 PSMD8 PSME3 PSME4 PSPC1 PTGES3 PTP4A1 PTPN1 PTPN23 PTRH1 PTS PUS1 PWWP2A PYROXD1 QTRT2 R3HDM4 RAB10 RAB11FIP1 RAB18 RAB1A RAB21 RAB30 RAB32 RAB35 RAB39B RAB3GAP1 RAB3IL1 RAB5A RAB6A RAB9A RABAC1 RABIF RAC1 RAD23A RAE1 RALA RALGAPA1 RALY RANBP10 RANBP2 RANBP6 RANGAP1 RAP2B RAP2C RAPGEF1 RAPH1 RASIP1 RASSF1 RB1CC1 RBBP5 RBCK1 RBM18 RBM22 RBM25 RBM28 RBM33 RBM38 RBM39 RBM42 RBM48 RBSN RCC1L RCHY1 RELA RELB RELCH REXO4 RFC2 RFK RGPD2 RGPD5 RGPD6 RGPD8 RGS16 RGS3 RHBDD2 RHBDF1 RHEB RHOB RHOD RHOT2 RHOV RIMOC1 RING1 RINT1 RIOK3 RIOX1 RIOX2 RIPK2 RIPK4 RIT1 RLIM RMND5A RMP64 RNASEL RND1 RND3 RNF10 RNF11 RNF113A RNF114 RNF126 RNF14 RNF141 RNF166 RNF168 RNF181 RNF185 RNF187 RNF19B RNF25 RNF41 RNF7 RNH1 RNPS1 ROGDI RP9 RPF1 RPF2 RPIA RPL22L1 RPL26L1 RPL38 RPN1 RPN2 RPP40 RPS16 RPS19BP1 RPS6KB2 RPUSD2 RRAGA RRAS2 RRBP1 RRP1 RRP12 RRP8 RRP9 RSAD2 RSBN1L RSL1D1 RSL24D1 RSRC2 RTCA RTCB RTL6 RTL8A RTN4 RUSC2 RUSF1 RWDD2A S100A11 SACK1D SACK1G SAMD4A SAMD8 SAP130 SAP18 SAP30BP SAR1A SAR1B SARAF SART3 SAT1 SAV1 SBDS SBF1 SCAF1 SCAF4 SCAMP2 SCAMP3 SCAND1 SCD SCFD1 SCYL1 SDE2 SDF2L1 SDF4 SDHAF1 SDHB SEC11C SEC13 SEC16A SEC22B SEC23B SEC24C SEC24D SEC61A1 SEC61B SEC61G SEL1L SEL1L3 SELENOI SELENOK SELENOM SELENOO SELENOS SELENOW SEPHS2 SERF1B SERINC1 SERP1 SERPINB8 SERPINE2 SERPINH1 SERTAD1 SESN1 SESN2 SETX SF1 SF3A3 SF3B2 SF3B5 SFN SGF29 SGK1 SGMS2 SGTA SH2D3A SH3BGRL3 SH3BP2 SH3BP4 SH3BP5L SH3GL1 SHARPIN SHCBP1 SHKBP1 SHROOM1 SIKE1 SIPA1L2 SIRT1 SIRT6 SIX4 SLBP SLC19A2 SLC1A4 SLC1A5 SLC20A1 SLC25A32 SLC25A33 SLC25A38 SLC25A39 SLC25A6 SLC2A8 SLC30A1 SLC30A7 SLC31A1 SLC33A1 SLC35A2 SLC35B1 SLC35F2 SLC39A14 SLC39A7 SLC39A9 SLC3A2 SLC45A4 SLC48A1 SLC4A1AP SLC50A1 SLC52A2 SLC66A1 SLC67A2 SLC6A6 SLC71A2 SLC7A11 SLC7A6OS SLC8B1 SLC9A1 SLC9D1 SLCO5A1 SLFN5 SLK SLMAP SMAP1 SMARCB1 SMARCD1 SMC3 SMCO4 SMCR8 SMG7 SMIM13 SMIM15 SMNDC1 SMOX SMPD2 SMYD5 SNAPC4 SNIP1 SNRNP40 SNRNP70 SNRPA1 SNRPB2 SNU13 SNW1 SNX11 SNX17 SNX18 SNX24 SOCS1 SOCS2 SOCS6 SOCS7 SOD2 SORBS1 SOWAHB SP2 SPAG1 SPAG9 SPATA2 SPCS2 SPCS3 SPECC1 SPHK1 SPIRE1 SPOUT1 SPPL2A SPR SPRING1 SPRY4 SPRYD7 SPSB1 SPTY2D1 SQLE SQSTM1 SRFBP1 SRM SRP54 SRP68 SRP72 SRPRA SRPRB SRRT SRSF3 SRSF6 SRSF7 SRSF8 SSB SSNA1 SSR2 SSR3 ST6GALNAC4 STAM STARD3 STARD4 STARD5 STIP1 STK26 STK35 STK39 STK40 STRAP STRIP1 STRN4 STX1A STX3 STX5 SUCO SUPT20H SUPT5H SUPV3L1 SURF1 SURF2 SURF4 SURF6 TACO1 TADA2B TAF13 TAF1A TAF1C TAF3 TAF4B TAF6 TAF7 TALDO1 TAP1 TARS1 TAX1BP1 TBC1D12 TBC1D15 TBC1D22B TBC1D30 TBCC TBL2 TBL3 TBPL1 TBX3 TCEA1 TCEANC TCF20 TDG TDP2 TENT4B TENT5A TEPSIN TERF2IP TES TEX30 TFE3 TFG TFIP11 TGDS TGIF1 TGS1 THAP1 THAP3 THAP7 TICAM1 TIFA TIGAR TIMM23 TIMM29 TIMM44 TIMM50 TIMM8A TIPARP TIPRL TJAP1 TJP1 TKT TLCD2 TLE1 TLNRD1 TM2D2 TMA7 TMED10 TMED2 TMED3 TMED5 TMED9 TMEM11 TMEM115 TMEM125 TMEM140 TMEM147 TMEM167A TMEM167B TMEM183A TMEM184C TMEM185B TMEM208 TMEM214 TMEM216 TMEM238 TMEM250 TMEM259 TMEM263 TMEM268 TMEM33 TMEM39A TMEM50B TMEM9 TMF1 TMPRSS2 TNFAIP3 TNFRSF10B TNFRSF12A TNIP2 TNKS TNKS2 TNPO1 TNPO3 TOE1 TOGARAM1 TOM1 TOMM34 TOMM40 TOPORS TOR1B TOR3A TP53 TPD52L2 TPMT TPP2 TPRG1L TRA2A TRA2B TRAF2 TRAF3 TRAF4 TRAF6 TRAM1 TRAPPC3 TRAPPC6B TRAPPC8 TRIB3 TRIM24 TRIM27 TRIM35 TRIM36 TRIM37 TRIM47 TRIM5 TRIP10 TRMT1 TRMT112 TRMT44 TRPC4AP TSC22D2 TSC22D3 TSEN15 TSLIG3C TSN TSPAN13 TSPYL1 TSPYL2 TSR2 TSR3 TTC1 TTC39B TTLL4 TTPAL TUBB2A TUBE1 TUBG2 TUBGCP6 TVP23B TWF1 TXLNA TXNDC11 TXNDC15 TXNIP TXNRD1 TYK2 TYW5 U2AF2 UAP1 UBA1 UBALD1 UBALD2 UBAP1 UBB UBC UBE2B UBE2D3 UBE2H UBE2I UBE2J1 UBE2J2 UBE2M UBE2O UBE2Q1 UBE2S UBE2Z UBIAD1 UBQLN1 UBQLN2 UBXN1 UBXN4 UFD1 UFM1 UGDH UGP2 UHMK1 UHRF2 UIMC1 ULBP2 UMPS UNC5B UNKL UPF1 UPF3B UPP1 UQCC4 UQCRQ URB2 USO1 USP1 USP14 USP2 USP38 USP39 USP42 USP43 USP6NL USP8 UTP11 UTP14A UTP15 UTP18 UTP3 VAMP7 VAPA VARS1 VAV1 VCP VCPIP1 VCPKMT VDAC2 VEGFA VEZF1 VEZT VGF VHL VKORC1L1 VPS11 VPS18 VPS28 VPS37A VPS37D VTA1 WAPL WARS1 WBP11 WBP2 WDFY2 WDR25 WDR36 WDR4 WDR41 WDR43 WDR45B WDR5 WFS1 WHAMM WIPF2 WIPI1 WIPI2 WRAP73 WRN XAB2 XPO4 XPO5 XPOT XPR1 YARS1 YBX1 YBX3 YDJC YIF1A YIF1B YIPF1 YIPF2 YIPF5 YJU2 YJU2B YKT6 YME1L1 YPEL5 YRDC YTHDC1 YTHDC2 YTHDF1 YTHDF2 YTHDF3 YWHAB YWHAG ZBTB10 ZBTB11 ZBTB17 ZBTB21 ZBTB34 ZBTB39 ZBTB41 ZBTB49 ZBTB5 ZBTB6 ZBTB7B ZC3H15 ZC3H7A ZC3HAV1 ZCCHC2 ZCCHC3 ZCCHC4 ZCCHC8 ZFAND1 ZFAND2A ZFAND2B ZFAND3 ZFAND5 ZFAND6 ZFP36L1 ZFPL1 ZIC5 ZKSCAN5 ZMAT3 ZMAT5 ZMPSTE24 ZMYM5 ZMYND19 ZNF12 ZNF14 ZNF142 ZNF165 ZNF184 ZNF200 ZNF202 ZNF205 ZNF211 ZNF212 ZNF213 ZNF24 ZNF25 ZNF274 ZNF281 ZNF282 ZNF3 ZNF316 ZNF317 ZNF319 ZNF329 ZNF333 ZNF35 ZNF354A ZNF394 ZNF398 ZNF408 ZNF436 ZNF44 ZNF449 ZNF451 ZNF460 ZNF473 ZNF526 ZNF550 ZNF574 ZNF579 ZNF592 ZNF593 ZNF598 ZNF622 ZNF639 ZNF669 ZNF678 ZNF696 ZNF697 ZNF746 ZNF77 ZNF777 ZNF778 ZNF786 ZNF79 ZNF791 ZNF800 ZNHIT2 ZPR1 ZRSR2 ZSCAN25 ZSCAN9 ZSWIM1 ZSWIM6 ZUP1 ZW10 ZXDA ZXDB ZXDC

Column: Data_Sheet_3.XLSX-Sheet1-gene_name
Caption: Supplementary Table **S3**  Summary of RNA sequence analysis for down-regulated genes  Click here for additional data file
Genes (1010): A4GALT ABAT ABCA1 ABCA2 ABCA3 ABCA4 ABCC3 ABCC5 ABCG1 ABHD12B ABHD17C ABLIM1 ACAP1 ACKR3 ACP6 ACSS1 ADA2 ADAM8 ADAMTS13 ADCY6 ADD3 ADGRG6 ADGRL1 ADNP ADORA1 AFAP1L2 AGAP2 AGBL2 AGL AGO4 AHDC1 AHNAK AHNAK2 AK4 AKAP1 ALDH3B1 ALDH3B2 ALDH5A1 ALDH7A1 ALDOA ALDOC ALG10 ALG8 ALOX15 ALPK3 AMOTL1 ANGPTL4 ANK3 ANKMY1 ANKRD36C ANKS1B ANO6 ANO9 ANTXR1 ANXA9 AP1S1 AP3M2 APAF1 APEX1 AQP3 AR AREG ARFGEF3 ARHGAP11B ARHGAP12 ARHGAP33 ARHGAP35 ARHGEF16 ARHGEF25 ARHGEF28 ARHGEF38 ARID1B ARID3A ARID5A ARID5B ARL4A ARLN ARMC9 ARRB1 ASAH1 ASAP1 ASIC1 ASPG ASPH ASPM ASTN2 ATG16L2 ATP11A ATP11C ATP1B1 ATP2A3 ATP9A ATRNL1 AZIN2 B3GNT3 B4GALNT4 B4GALT1 BACE1 BACE2 BAHCC1 BAMBI BANK1 BCAM BCAR3 BCAS1 BCL11B BCL2 BCOR BDH1 BEND3 BLNK BMF BNIP3 BNIP3L BOK BOLA2B BRCC3 BRI3BP BRK1 BRWD3 BST2 C14orf132 C1GALT1C1 C1QTNF6 C21orf58 C2CD4C C2orf92 C5AR2 CA11 CA12 CA9 CABLES1 CACNA1D CACNA1F CADM1 CALCOCO1 CAMK1D CAPG CAPN5 CAPN8 CARD14 CASD1 CATSPERG CAV1 CBFA2T3 CCDC136 CCDC170 CCDC180 CCDC191 CCDC78 CCDC88B CCN1 CCN2 CCND1 CCNF CD109 CD24 CD47 CD9 CDC42BPG CDC7 CDCA3 CDCA7L CDH24 CDHR3 CDIP1 CDK1 CDK18 CEACAM1 CECR2 CELF5 CELSR2 CEMIP CENPF CENPK CEP72 CERS1 CFAP210 CFAP44 CGREF1 CHD4 CHRD CHRND CHST10 CITED2 CLIC3 CLSTN1 CMIP CMTM3 CMYA5 CNNM1 COL11A2 COL18A1 COL4A3 COL4A5 COL5A2 COL9A3 COMMD4 COX6B1 COX7A1 CP CPNE7 CPSF6 CPT1A CRABP2 CRIM1 CRYBG1 CSGALNACT1 CTDSPL CTPS2 CTSB CTSF CUL4B CXCR4 CXXC5 CYBA CYP24A1 CYSRT1 D2HGDH DAAM1 DAG1 DAPK2 DARS1 DCAF6 DCBLD2 DCPH1 DDHD1 DEGS1 DEGS2 DELE1 DENND2B DGAT2 DGCR2 DGKA DGLUCY DHRS13 DIAPH2 DKK1 DNAAF9 DNAI4 DNAJC22 DNASE1 DNM1 DOC2A DOK3 DOP1B DPYSL2 DRAM1 DSC2 DSCAM DSG2 DSP DTX3L DUSP1 DUSP4 DUSP5 DUT DYNC2I1 DYNLRB2 DZIP3 E2F2 E2F8 ECE1 ECHDC2 EDDM13 EDN1 EDN2 EEIG2 EFEMP1 EFEMP2 EGFL7 EGFR EGLN1 EGLN3 EGR1 EGR2 EGR3 EHBP1L1 EHD2 EID1 EIF4B EIF4EBP2 ELAPOR1 ELF5 ELFN1 ELK3 EMB EMP2 ENO1 ENO2 ENOSF1 ENPP5 ENTPD2 EOLA1 EPB41L1 EPHB4 EPPK1 ERICH1 ERRFI1 ESR1 ETNK2 ETS2 EVL EXOSC2 EXPH5 F2RL1 F8A1 FAM111A FAM114A1 FAM117B FAM162A FAM168A FAM234B FANK1 FAXDC2 FBL FBP1 FBXL2 FCHSD2 FGB FGFR2 FGFR3 FGFRL1 FHDC1 FIBCD1 FKBP9 FKTN FLNB FLOT2 FMNL2 FN1 FNDC10 FOS FOSB FOXRED2 FREM2 FRK FRMD4A FRMD4B FSD1 FTCD FUT8 FUT9 GAD1 GAPDH GARNL3 GAS2L1 GASK1B GATA3 GBE1 GBP3 GCGR GDAP1L1 GDPD1 GFRA1 GGT6 GHDC GHRL GINS1 GIPR GJA1 GLDN GLRA3 GM2A GOLM1 GPC4 GPD1L GPNMB GPR153 GPSM2 GREB1 GRHL3 GRIN1 GRIN2C GRN GSN GSTM2 GSTM3 GSTZ1 GTF2I GTSE1 GYS1 H2AC14 H3-4 H3C2 H3C6 H3C7 H6PD HACL2 HADH HCAR1 HCFC1R1 HERC4 HES1 HIVEP3 HK1 HLA-DRB1 HMCN1 HMGB3 HNRNPA1 HPS3 HPX HR IARS2 ID1 IER2 IER3 IFI27 IFI6 IFITM3 IFT70A IGF2R IGFBP3 IGFBP4 IGFBP5 IGIP IGSF1 IGSF3 IGSF9 IKZF2 IL11RA IL17REL INPP4B INSIG2 INSR INTS6L IPO8 IQANK1 IQCN IQSEC1 IRS1 ITGA2 ITGA5 ITGAV ITGB1 ITGB2 ITGB5 ITGB6 ITGB7 ITIH4 ITPR3 ITPRID2 JADE2 JAK3 JARID2 JPH2 KANTR KAT2B KAT6B KATNAL2 KAZALD1 KCNIP3 KCNK15 KCNN4 KDM2B KDM3B KDM4B KIAA1143 KIAA1210 KIAA1217 KIAA1549 KIF11 KIF13B KIF18B KIFC3 KISS1 KLF12 KLF13 KLF6 KNDC1 KREMEN1 KREMEN2 KRT15 KRT19 KRT23 KYNU LAMB1 LAMB2 LAMB3 LASP1 LAT2 LDHA LEF1 LEKR1 LENEP LETMD1 LFNG LGALS3BP LIMCH1 LIMD2 LIN7A LMNB1 LMNTD2 LMTK1 LMTK3 LONRF2 LPCAT1 LPIN3 LRBA LRFN3 LRFN5 LRP1 LRP10 LRRC20 LRRK1 LSS LTBP1 LTBP2 LTBP3 LXN LYPD3 LZTS2 MAML2 MAML3 MAN1B1 MAOA MAP3K5 MAPK10 MAPK15 MARCHF1 MARCKSL1 MAST3 MATCAP1 MATK MB MCCC2 MCF2L MCM3 MCM6 MED13L MEGF11 MEGF6 MEGF9 MEIS3 MEX3A MFAP2 MFAP3L MGMT MINDY1 MIPOL1 MLLT3 MLLT6 MLPH MMP24 MPDZ MPP2 MPP7 MPV17 MPZL2 MR1 MRPL45 MST1R MTCL1 MTMR1 MTR MTUS1 MUC5B MXI1 MYADM MYB MYEOV MYO16 MYO1B MYO1F MYO9A MYOF MYORG MYPN MZB1 N4BP3 NAALADL2 NACC2 NADSYN1 NAGA NAPEPLD NAV1 NAV2 NBEAL2 NCAPD2 NCAPG2 NCKIPSD NCOA5 NDRG1 NDRG4 NEB NECTIN4 NEIL1 NEK6 NEO1 NEURL1B NF1 NFATC4 NFE2L3 NFIA NHERF2 NLGN2 NNT NOL3 NOMO1 NOTCH3 NPNT NPY1R NR4A1 NR4A2 NR4A3 NRCAM NRP1 NT5E NTSR1 NUCKS1 NUMA1 NUP210 OBSCN OBSL1 OGDH OGDHL OLFML2A OSMR P2RX2 P2RY2 P2RY6 P4HA1 PACS1 PADI2 PALM PAM PAPLN PAPSS2 PAQR7 PARD3B PARP4 PARP9 PATZ1 PBX1 PBXIP1 PCDH10 PCDH9 PCMTD2 PCYOX1 PCYOX1L PDE10A PDE4C PDE8A PDGFB PDK1 PDK3 PDK4 PDZD4 PERP PFKFB3 PFKL PGAM1 PGK1 PGM1 PHF19 PHF6 PHKA1 PIAS2 PIF1 PKD1L2 PKM PKP1 PKP2 PLAGL1 PLCH2 PLEC PLEKHA2 PLEKHA4 PLEKHA5 PLEKHG2 PLOD2 PLSCR1 PLXNB1 PLXND1 PMEL PNCK PNPLA7 POFUT4 POGZ POLA1 POLR2H POLR3H PPFIA4 PPFIBP2 PPIA PPL PPP1R10 PPP1R3B PPP2R5C PPT1 PPWD1 PRAME PRDM10 PRELID2 PRKAA2 PRKAR2B PRKCA PRKCD PRKDC PRKN PRLR PRMT2 PRMT7 PROB1 PROCA1 PROM2 PRPS2 PRR12 PRRT3 PRSS23 PRX PSD4 PSG5 PSORS1C1 PTGFRN PTK7 PTPN22 PTPN3 PTPRE PTPRF PTPRS PUDP PXDN PYGL QSER1 QSOX1 RAB15 RAB25 RAB27B RAB29 RABL2A RABL2B RAP1GAP RAPGEF3 RAPGEFL1 RARA RARG RASA3 RASD1 RASSF7 RBBP7 RBBP8NL RBM47 RBPMS RCOR2 RDX REC8 RET RGL2 RGL4 RGS6 RHOBTB1 RHOBTB3 RHPN1 RNF157 ROBO1 RPA1 RPH3AL RPL11 RPL34 RRM2 RUNX1 S100A14 S100A4 S100A6 S100A7 S100A9 SACK1B SAMD1 SAMD9 SAMHD1 SAPCD2 SARDH SASH1 SBK1 SCAMP1 SCARA3 SCCPDH SCD5 SDK1 SEMA3C SEMA4B SEMA4C SEMA4G SEMA6B SEPTIN4 SEPTIN5 SERPINB6 SEZ6 SFXN2 SFXN3 SH2D4A SH3BGRL SH3PXD2B SH3YL1 SHANK2 SHANK3 SHFL SHTN1 SIDT1 SIRT5 SKA3 SKI SLC17A5 SLC19A1 SLC1A2 SLC23A3 SLC25A23 SLC25A24 SLC29A1 SLC2A3 SLC35B4 SLC38A1 SLC38A10 SLC38A2 SLC39A10 SLC39A6 SLC44A2 SLC4A2 SLC60A2 SLC7A2 SLC9A2 SLC9A3 SLC9A7 SLITRK6 SLURP1 SLX4 SLX4IP SMAD3 SMAD6 SMC2 SMIM30 SMIM5 SMIM8 SMYD2 SMYD3 SNED1 SNX10 SNX30 SNX33 SORD SORL1 SOX12 SP140L SPAG4 SPDEF SPDYE21 SPEF2 SPEG SPIDR SPOCD1 SPOCK1 SPRYD4 SPTBN2 SPTSSA SPTSSB SRCIN1 SSBP4 SSC4D SSH3 ST3GAL4 ST3GAL5 ST8SIA6 STAT5B STEAP3 STK38 STRADB SUCLG2 SUFU SUGP2 SULT1A1 SUMF1 SUSD3 SUSD4 SYNPO SYT12 SYT15 SYT8 SYTL2 TACSTD2 TAF9B TAGLN2 TANC2 TARBP1 TASOR TBC1D2B TBC1D3L TBCD TCEA3 TCF7L2 TCIM TCP11L1 TCTN1 TESMIN TET1 TFAP2C TFF1 TFF3 TFPI TGOLN2 THBS1 THEM6 THNSL1 THNSL2 TIAM1 TINCR TJP3 TK1 TLE2 TMEM107 TMEM121 TMEM123 TMEM144 TMEM229B TMEM64 TMPO TMPRSS3 TMSB4X TNFRSF11B TNFRSF21 TNIK TNNT1 TNS1 TNS2 TNS3 TOB1 TOP2A TPI1 TPM1 TPM2 TPM4 TPO TPPP TRAF5 TRAM2 TRANK1 TRERF1 TRIM14 TRIM17 TRIM29 TRIM38 TRIM66 TRIQK TRPS1 TSHZ2 TSHZ3 TSPAN14 TSPAN15 TSPAN4 TTC3 TTYH3 TUB TUBB TXNRD3 TYMS UAP1L1 UBE2T UHRF1 UROS USF3 USH1G USP13 VANGL1 VEGFB VWA1 VWDE WASF1 WDR54 WDTC1 WNK2 WNT10B WNT7B WWC2 XXYLT1 XYLT2 YEATS2 YLPM1 YPEL3 ZBTB38 ZBTB4 ZBTB42 ZBTB44 ZC3H4 ZDHHC16 ZFHX2 ZFP14 ZFP36L2 ZFP64 ZFYVE28 ZG16B ZMIZ1 ZMYND8 ZNF100 ZNF185 ZNF219 ZNF248 ZNF253 ZNF345 ZNF385B ZNF467 ZNF512B ZNF573 ZNF589 ZNF618 ZNF652 ZNF703 ZNF704 ZNF83 ZNF862 ZNF891

Column: fphys-09-00907.nxml--Gene
Caption: Table **2**  qPCR analysis of the desired genesGAPDHMAPK3ER (ESR1)GREBRARAERK3BAK1PUMAMAP2K2
Genes (6): BAK1 BBC3 GAPDH MAP2K2 MAPK3 RARA
